Paper: PMC5665431
Gene lists read by software from the paper's tables and supplementary files (Rummagene). Names were converted to human gene symbols, whatever the organism studied; row order is not kept.

Column: pone.0185487.s017.xlsx-Table_S7-Unnamed_2
Caption: were known to be under positive selection in Asians (Figs 5d, 6b and 6d, **S7 Table**)  Locus-specific genetic differentiation at functional loci under positive selection in Asians.(XLSX)  Click here for additional data file
Genes (5): ABCC11, ADH1B, ALDH2, EDAR, KITLG
